Gene lists read by software from the paper's tables and supplementary files (Rummagene). Names were converted to human gene symbols, whatever the organism studied; row order is not kept.

Genes (6): APOE, CX3CR1, GJB4, KRT83, PNPLA1, TRPM4
Column: pone.0258777.s002.xlsx-Feuil1-S2_Table_Additional_WES_data_of_patient_EKV-ICH1_2
Caption: Compound heterozygosity in all the prioritized genes was also checked without finding convincing results (**S2 Table**)  Additional WES data of patient EKV-ICH1.2.(XLSX)  Click here for additional data file

Paper: PMC8528321
